Paper: PMC9061139
Source: Rummagene, which extracts columns of genes from supplementary tables. Genes are given as human symbols even where the study used another organism, and not in the table's order.

Column: main.nxml--ITEM_NO
Caption: **Table 2**  Perception-based 5-point Likert scale items (n = 203)IL1IL2IL3IL4IL5IL6IL7IL8IL9IL10PERSONAL WELL-BEING ITEMS (How satisfied are you with -)PW1PW2PW3PW4PW5PW6PW7PW8IA1IA2IA3IA4IA5IA6
Genes (14): CXCL8, IL10, IL1A, IL2, IL3, IL4, IL5, IL6, IL7, IL9, INSM1, INSM2, PEG3, PTPRN
